Paper: PMC10770063
Source: Rummagene, which extracts columns of genes from supplementary tables. Genes are given as human symbols even where the study used another organism, and not in the table's order.

Column: 41420_2023_1768_MOESM1_ESM.docx-0-ANKRD1
Caption: signature in 14 patients showed a significant positive correlation with SPARC (Figs. 1A–C and **S1A–C**)  Supplemental material
Genes (7): ACP3 BRINP3 GAL ICAM1 OXTR RASL11A THBS2

Column: 41420_2023_1768_MOESM1_ESM.docx-0-B3GALT2
Caption: signature in 14 patients showed a significant positive correlation with SPARC (Figs. 1A–C and **S1A–C**)  Supplemental material
Genes (7): ADAMTS8 CCDC102B IGSF10 ITGA11 PTPRB SLC51B TLR4

Column: 41420_2023_1768_MOESM1_ESM.docx-0-CHI3L1
Caption: signature in 14 patients showed a significant positive correlation with SPARC (Figs. 1A–C and **S1A–C**)  Supplemental material
Genes (7): ADGRG6 CLU KLHL13 LPXN SLITRK6 ST6GALNAC5 TNFSF4

Column: 41420_2023_1768_MOESM1_ESM.docx-0-COL11A1
Caption: signature in 14 patients showed a significant positive correlation with SPARC (Figs. 1A–C and **S1A–C**)  Supplemental material
Genes (6): ANO4 COL14A1 LAMP5 MCTP2 SULF1 TBX4

Column: 41420_2023_1768_MOESM1_ESM.docx-0-CTHRC1
Caption: signature in 14 patients showed a significant positive correlation with SPARC (Figs. 1A–C and **S1A–C**)  Supplemental material
Genes (6): A2M FGF10 MFAP5 NOVA1 SYT14 TMOD1

Column: 41420_2023_1768_MOESM1_ESM.docx-0-EVI2B
Caption: signature in 14 patients showed a significant positive correlation with SPARC (Figs. 1A–C and **S1A–C**)  Supplemental material
Genes (6): BMP4 FLRT3 MME PDE3B TBC1D2 TNFRSF19
